Paper: PMC8179737
Source: Rummagene, which extracts columns of genes from supplementary tables. Genes are given as human symbols even where the study used another organism, and not in the table's order.

Column: dddt-15-2385.nxml--Sequence
Caption: each sample was normalized to glyceraldehyde-3-phosphate dehydrogenase (GAPDH). The primer sequences are exhibited in **Table 1**  Primer Sequences of RT-qPCRCUL4BIGF1PCGF5RFX3VWFSSTR4GAPDH
Genes (7): CUL4B GAPDH IGF1 PCGF5 RFX3 SSTR4 VWF
